Paper: PMC11604627
Source: Rummagene, which extracts columns of genes from supplementary tables. Genes are given as human symbols even where the study used another organism, and not in the table's order.

Column: fimmu-15-1495221.nxml-Table_2-KDMs_type
Genes (8): KDM1A, KDM2A, KDM3A, KDM4B, KDM5A, KDM5B, KDM6A, KDM6B
